Paper: PMC3278922 (part 13 of 18)
Gene lists read by software from the paper's tables and supplementary files (Rummagene). Names were converted to human gene symbols, whatever the organism studied; row order is not kept.

Column: srep00264-s3.xls-Supplementary_File_11-HGNC_symbol
Caption: Supplementary InformationSupplementary_Datafiles_excelsheets
Genes (1161): RPL23, RBBP7, TJP1, DRAM1, ATP1A1, HSPE1, CCNG1, MZT1, GTF3C3, ZNF839, SLC7A7, UBE2V2, NOSIP, PRPS2, TNRC6B, SLTM, STIM1, GTF3C6, BTBD9, HMGN1, CD163, DPP3, IWS1, ZBTB10, HMGCS1, FYTTD1, KRCC1, ZBTB43, MAD2L2, ITSN2, ZMAT3, LMOD1, MRPL12, COL6A3, PDLIM7, GLB1, EIF2AK2, NUPR1, FUBP1, NFKBIL1, MED22, PRKAR2A, DOHH, ATP13A1, ZNF574, ANTXR1, EMILIN2, ATP8A1, DPM3, RNF216, CENPT, MSI2, PTMS, SMNDC1, TIMM17B, DNAJB2, ZNF638, PCBP2, ZC3H15, BLOC1S5, MVP, THOC1, DNAAF2, VGLL4, MAPKAP1, SF3B1, CLN6, RAB23, PLSCR1, ST6GALNAC6, CCT8, PNISR, ARFIP2, ELOC, ACOT13, TULP3, RIOK3, RBSN, MAPRE2, DLAT, LPCAT2, DDAH1, SNRPD3, MEX3D, RCCD1, PSMC4, IFI16, RNF26, SEC23B, AP1S3, CCL8, ANKRD13C, ANXA4, DTD2, KLF6, MAGT1, TMEM123, ZNF672, TMEM168, IER3, SAR1A, NOMO3, CYBA, RHOBTB1, IFI44, IL1RN, RHOG, HNRNPK, PDCD4, TOMM6, NAB2, TMEM242, NSMCE3, NFKB1, ACAP2, JDP2, HUS1, TOX4, DPYSL3, TMEM18, FBLN2, BGN, LAMA4, STX10, SLC44A4, TAPBPL, PSMD2, SEC24C, DHX16, TEX30, GALNT2, ZBTB18, GAR1, OGA, ASCC3, C1QB, EIF3D, CLUL1, PAPOLA, YTHDC1, ATL3, VPS13D, CEBPZ, ATP2B4, UFD1, ERF, PDCD7, NDUFB5, NCBP2, THEMIS2, BMF, UGGT1, RALB, VEZT, GPATCH1, COXFA4L2, RPL23A, DNAJB11, DPY30, MTERF2, GAPDH, TRIB2, C1QC, GGCT, KCNE3, NCBP1, PNRC1, LRRC26, SNX27, FNDC4, NUCB2, SBF2, RAP2B, CAVIN3, ATR, MINDY2, KXD1, PRDX3, H1-0, IGFBP2, CBX6, TMEM258, NECAP2, RASSF1, RCN2, ARHGEF19, DRG1, EIF2S1, TUBA1B, TGFBR1, POGLUT3, FAM234A, KDM3A, RAB34, RNF166, OPA1, DACT1, RAP1A, MANEA, CEP70, RETREG2, GUSB, RIPK1, BRD7, PIK3R3, SERPING1, ANKRD36, ERLEC1, DR1, MEF2A, LY75, CXorf38, COL8A1, ODR4, HEATR5B, PKN2, COA7, MEA1, LUC7L3, CAMSAP2, RASGRP3, ZNF398, PPP1R13L, CRABP2, ZCCHC17, BCL2L12, LATS2, C3AR1, MAP3K5, S100A1, CDC123, MORF4L2, ACBD3, ZDHHC7, SLC25A51, H3-3B, RASA3, SNN, ADPGK, AHNAK2, LACTB2, EIF3B, IDE, PRPSAP2, SUN2, LMCD1, CITED4, GTPBP2, VMP1, PLOD3, PRELID1, ZPR1, BRD8, UBE2R2, GSTK1, RGP1, ASS1, INO80B, ELOVL5, MX1, GNB1, B3GNT2, CHCHD3, MYL12A, PAPSS2, VPS39, SSR1, RPS20, ACTN1, TXNDC5, SNRNP70, AS3MT, SKP1, STT3B, OXA1L, MXI1, CRK, AHI1, THBS2, UBP1, PPM1F, HLA-B, OCIAD2, EMC6, ZNF664, CEP170, OGDH, CDC42EP4, HBB, ISCA2, SLC33A1, MRPL32, TMEM248, TPGS2, AQP1, LGALS8, PSMG1, OLA1, SCNM1, CDK9, PLEKHS1, CP, STK25, MSL2, PSAP, NFE2L2, LIPA, RPF2, TPM3, NCOA3, GNAI3, TMCC1, ARL6IP4, SND1, PRXL2C, CHTOP, ROMO1, SPECC1L, SH3YL1, HSP90AB1, NFYC, PSPC1, B4GALT2, GPR137B, TASOR2, DTX3L, TUBA1A, LSM14A, CTU1, AQP5, SLC35A4, PIP4K2A, JAG2, MRPL52, ADH5, LENG8, PARP1, CDC40, SUMO1, TFPI, RGCC, CAPN7, MORN2, DDX50, BAG2, SPG21, ABHD8, INPP5E, IL10RB, FAM162A, NIPA1, LAP3, TK2, SHC1, GATAD2A, FKBP9, NDC1, OVOL2, TFDP1, DGCR8, KMT2C, INTS2, TMEM59, SLC27A3, ZFYVE21, CDC37L1, STX7, UBE2J2, TMEM45B, WDR43, CHST12, WAC, FAM107B, FBXO42, CD93, SEC16A, SLC25A25, NSFL1C, SLC35A2, RABEP1, DBI, RGS19, SUSD1, SYDE1, TOR1AIP1, HIPK3, NCSTN, ARNT, CCDC107, CLIP1, TMEM243, SMS, ZNF121, EFR3A, NABP2, CMPK1, LNPK, KRT80, SIRAL1, KDM4C, SNW1, EIF6, CACYBP, CDIP1, C1RL, WDR1, EEF1G, POLH, WDFY1, UTRN, EEF1B2, IQSEC1, PPFIBP1, CCL2, PPP1CA, MPLKIP, PSMB5, ZMYND11, ATF3, GFM1, FNIP2, RAB3IL1, GPCPD1, CEP63, RAB6B, ALDH1A3, GTSE1, RSU1, SLC2A1, IMPDH1, CGAS, MEX3C, ATF1, ASCC2, IFNGR1, PTS, VWA8, PHF20L1, NMB, SMARCD1, NRP1, SEC11C, ELK1, EIF1, KEAP1, PRDX5, GREM1, KIF2C, PNMA8A, C1S, EEF1A1, CLPTM1L, MTMR14, MCMBP, DKK1, NSL1, ABCF3, SMARCC1, HBA2, PCNP, ANP32A, NT5C3A, AGPS, GNL1, TUBB2B, CHD8, GSTM3, GPX8, COL12A1, RBX1, CAV1, THYN1, IFI27, WDR20, BRD2, ADSL, TMEM150A, MRPS24, EFNA1, PI4KB, KMT2A, RP2, USE1, DSE, MYORG, DDIT3, CRTC2, CTSL, C1QA, PCYOX1, CTTNBP2NL, IFT27, VRK2, NSD1, FADS1, ARHGEF3, MRGBP, UACA, GNPAT, STAT2, CRISPLD1, TMEM14A, VPS50, STMN1, SAMTOR, LRIG1, UBE2E2, ENAH, DHX38, SMARCA1, CD46, SCAF1, IFT22, TM9SF4, BNIP3, RPL21, ANKIB1, PARVA, TMEM106C, ABHD4, MICAL1, HMGB2, CDKN1B, BLTP1, PREB, SNRPG, TGFB1, FN1, MIMS1, CIAO2B, TOMM70, ATP5PB, ADA2, VTCN1, ATAD2B, NFKBIB, SMARCA2, POC1B, CPSF6, SINHCAF, NUP54, NDUFS1, MAP3K13, CUTA, ENG, PDHA1, FCGR3A, NSDHL, SVIL, SLC29A1, AKT1S1, HMGN4, CAP1, NFKBIE, TRA2B, POLD2, ATG3, FAM32A, PPIG, ACBD5, MIX23, SLC17A5, PHLDA1, IL1B, SRSF7, PDLIM5, PLTP, NDUFB8, TTC3, ADAM10, SOS1, ITGBL1, MAP7D1, XYLT1, DENR, MSH2, RANBP1, PACSIN2, CYBC1, STN1, PVR, BACH1, OST4, ARMC10, ZNF117, SPC25, TMEM38A, PPP1R10, FKBP7, TPR, CCDC82, SEC63, TNFSF13, HERC6, BACC1, ETV3, NDUFS6, RMI2, C11orf52, AAK1, BTG1, VPS4A, PYGB, MED10, CLCC1, UNC5B, MDK, SEPTIN9, CTHRC1, HMGN2, TIMM22, PBDC1, RND3, NAA10, COX20, MAF1, HSPH1, MANBA, DNPH1, ATP10D, DYRK3, UBE2S, GDPD1, NISCH, LRWD1, PSMC1, ZHX2, PYCR3, PACSIN3, MAN1A2, RPS6, ARF6, LAPTM5, S100A10, THADA, LDAH, GALK1, EDEM1, NF2, EHHADH, ITM2B, NRBP1, SNX12, INTS14, RSAD2, TIMP1, PSMA4, SPATS2, CASP7, TREX2, PAQR3, EPC1, MGA, ZNF85, ITGB1, ATP10A, LSP1, MMP14, HNRNPA2B1, ARCN1, DAZAP1, MGST3, THY1, ZDHHC18, MRPL14, NT5C2, RSRP1, PRRC2A, PLOD1, UBA1, WIPF1, CCDC167, SIRT2, ITPKB, SPATS2L, IFIT2, BICRAL, ELN, PHLDB1, RPL31, ANKRD28, CD68, TIMMDC1, TOMM5, PLCG1, CLTC, HSPB1, CCDC174, FAM241B, PARP14, XPO4, CAPG, ZMYM4, TRIP12, DYNLT1, ZNF513, USP18, HNRNPH3, ISY1, EPDR1, TEX261, DDA1, CYBRD1, SAP30BP, ZMYND8, MTCH1, CCDC124, SNRPC, FUZ, SETDB2, MSR1, C1QTNF1, DYRK1A, SART1, NUP37, TXNL4B, HBS1L, MED15, PSMD14, PNO1, FRRS1, SNX6, MRPS28, P3H4, REEP4, POLE3, MIPEP, RIOX2, RSBN1L, STPG1, CARD6, PM20D2, IFNAR1, CST3, PDE5A, COMMD5, CXCL16, LCORL, TFRC, CTSA, ARFGAP3, HSPA13, AK2, IPO5, PRPS1, NUDT14, PPA2, EBP, USP3, EIF4E, CIART, ZNF445, H2BC21, UBA52, RTL8C, IMP3, ZNF160, IFT25, MPHOSPH10, C1orf174, UCK2, PJA1, PMPCB, TSLIG1, SEH1L, DAPK3, SEC61A2, PPP1R12B, TBC1D8, PSMC2, QSOX1, LGALS1, DNAJB4, COG4, USF2, MRPL39, RPS6KA3, EIF4EBP1, ROCK2, CAST, CCR1, MT2A, COL4A2, TSPAN14, CTIF, CRIM1, ZNF512, EHBP1L1, CD2AP, CMTM7, BATF, PNPLA8, VPS29, BTBD3, USO1, PLEKHB2, SLC35F5, FEN1, MB21D2, SH3PXD2B, SEC23A, VPS26C, RAB24, PPP6R2, ACP1, LRRC42, CLIC1, IL6ST, DESI2, WTAP, ALMS1, MEMO1, CNDP2, ACTR3C, PATJ, SUMF2, MYO1E, ARIH1, EXOSC4, DDX47, ECD, NBEAL2, ENTR1, SCD5, CCDC80, RPP38, ANKRD17, DMAC2, BUB1, OSBPL9, VCAN, TSG101, PLRG1, TTC39B, EXTL2, EXT1, SENP7, COLGALT1, SON, DBNL, CBLB, IFIT3, HRAS, ATP2B1, RECK, NUDT5, OASL, RAD23B, SAE1, HDLBP, ZBED8, TAGLN2, RHOC, TSLIG3A, DAGLB, DHTKD1, DSG2, APLN, TMED2, MBP, IRF6, TUBB2A, LIMS1, DHX36, UBE2D3, TLN1, PPP1R14B, SPP1, SPEN, HMGN3, CREB1, FEZ2, PRKCI, GNAQ, EFEMP1, PMP22, FLNA, RPLP0, BUD23, BABAM1, TTC27, PLOD2, FCF1, ADGRG6, DHODH, ANAPC1, PDCD2, RHOA, SEC22C, HNRNPC, HPS5, SEC13, JCAD, INHBA, COA6, ASPH, TM4SF18, STIP1, SNRNP48, AK1, ARID4B, UBE2K, TUBD1, SKOR2, EIF4G1, DMXL2, UCHL5, NRBF2, C7orf25, PIP, BOLA3, SETD3, LRRC8B, MED4, IFI30, FAR1, KDM2A, MBIP, TOP1, MGAT4A, AFDN, LIMK2, PSMA6, DAB2IP, SLC25A10, MBTPS1, TIMP2, SCRN1, SPI1, WDR26, ARFGEF1, ZNF507, RTL8A, C2orf69, CIRSR, NT5C3B, SUMO2, FAM168B, SMPD1, SLC25A12, ARPC5, CD164, EMP3, RNF114, ST7, NPAT, COL8A2, NCF2, PFN2, GFOD2, TOPORS, SLFN12, PCYT1A, NAPEPLD, C6orf89, CD74, COL9A2, PTPA, CDC42, ZNF655, LRRFIP2, DDX39B, BAMBI, GIGYF2, HDAC7, LIG4, GNL2, RAB29, EHBP1, ZC3HC1, ACD, VKORC1L1, RABGGTA, STRN4, GTPBP8, NCOR1, P4HA1, TBC1D30, LTAP1, AIFM1, SACK1H, CEMIP2, ALG2, SART3, BARX2, SPSB1, BCAP31, LMBR1, AHSA1, CHN1, IGFBP3, CYTH3, FMR1, TADA2A, PUF60, FCHSD2, PDGFC, RNPEPL1, MYADM, MED20, SLC24A1, TMEM87A, CD53, CTNNBL1, SVBP, NOMO2, SFXN3, TMED1, COL11A1, TFIP11, TMED9, NDRG2, NCAPD2, FAM76A, RNF19B, ME2, EDN2, CCDC50, BCL7B, LTBP1, TSHZ2, CPVL, TSPO, ABLIM1, HERPUD2, ADIPOR1, H2AC6, RAD54B, QRICH1, RNF138, PPP1CC, FBXO11, GORASP2, HMGB3, CARHSP1, ZBTB9, LDAF1, LAGE3, CERS2, DLG1, HPS3, KATNAL1, PRMT3, ATP5MG, INSIG2, PQBP1, FERMT2, CYRIB, NME7, ZNF138, GSAP, STAT1, RUFY1, MFAP5, KIFAP3, HEATR5A, WWTR1, FKBP2, DKC1, POLDIP3, MRPS14, TMC5, KDM5A, FAT1, ATP6AP2, SPRY1, CRELD2, TBCB, MTF1, STARD3, TBL1XR1, MED13, UBA2, ARHGEF1, PDCD5, ZNF526, TRAPPC4, CRISP3, PATL1, PRKACA, CDC37, ST6GAL1, PGAP1, PPID, SP3, SMPD4, RASSF2, DMWD, CNPY3, CALD1, ISG20L2, CFLAR, SLC15A4, NIBAN2, OBSL1, EFNA4, ACOT7, PROS1, SEL1L, GIPC1, ZMYM2, HPRT1, HNRNPU, USP5, BAX, MCM7, RALGAPA2, TNFRSF1A, PPP2R5C, TTC22, ARL4C, HM13, MAGEF1, HLTF, UAP1, XRCC5, KIF3A, CAPZA2, SECTM1, GPD2, GON7, RBBP5, KATNA1, NEK7, LANCL1, BSCL2, TM4SF1, TPD52L2, TNFRSF14, ACLY, RAB27A, NYNRIN, RPL18A, NBPF11, CFAP20, FBXL6, H4C2, URI1, TOR1B, DHX32, RCOR3, TRAPPC3, PXN, ALG6, LRRC14, XPO1, HSPG2, TMBIM1, PIP5K1A, TXNDC9, RIC1, RABGAP1, CD59, TPM1, BRWD1, LMNA, TIGD5, JPT1, DIABLO, UBE2E1, PPM1M

Column: srep00264-s3.xls-Supplementary_File_12-HGNC_symbol
Caption: Supplementary InformationSupplementary_Datafiles_excelsheets
Genes (928): JKAMP, CXCR4, H2BC26, PELO, FRMD8, COMP, VIM, CSNK2A1, KIF13A, ARFRP1, ADK, PTPMT1, DYNLT3, SYT7, SLC44A2, ANO1, DNAJC1, ARAP1, PTPRA, DAG1, TTC38, ATP1A1, PANK2, OS9, TBC1D22A, DCTD, BSPRY, SERPINA3, GPC1, SLC25A10, ATP8B2, RABL6, SLC4A7, SIRT7, DHX58, SRSF5, LAMTOR2, FCRL5, SCN1B, PEX19, SPIN1, NME6, PIM3, NAF1, RPS8, WDR41, ENGASE, RILPL2, TBP, TSPAN6, TCTA, ABCD3, STK11, PHB2, NRP1, WDSUB1, AGPS, GYPC, GEMIN8, BAX, NFU1, SSH3, CALHM2, MRPL49, PIP4P1, ACOT8, LRPAP1, GCDH, ZNF800, EXOC7, CDK14, WDR12, HACL1, NDUFA8, ZNG1F, LONRF1, PARVB, RAD54L2, ZFP36L2, SGTA, MT1E, ARHGAP29, RXRA, AFF3, ERMP1, CFLAR, GPR174, EMC7, PLEKHH3, COASY, CD8A, PRKAB1, CFAP298, KIF23, CLCN7, EDIL3, CHCHD1, MAP4K3, RAB35, CD163L1, A4GALT, STK17B, ARL6IP4, DUS1L, RPL7L1, MBD3, PPT1, YEATS4, FAP, NSL1, CRELD1, TXLNA, NDUFAF6, TMEM125, HNRNPL, ESYT1, GSN, SYMPK, MRPL57, ITGB6, PHKG2, VASH1, MACROD1, CLEC3B, BCAR3, USP33, MTNAP1, PTPN9, ANKRD11, RPS27L, SUMO3, PTPRK, MICAL3, PBX1, LTAP1, MUL1, ANAPC16, LONP1, TBX3, BBS2, NKX2-3, PDCD6IP, MRPS27, SLC35B1, ELAPOR1, BLZF1, ATRAID, CALD1, FIG4, TOM1, FRA10AC1, ATP5IF1, METTL2B, TOR1A, GOSR2, ELMOD3, WNT9A, ZNF25, MRPL53, ARFIP1, PAQR3, CD46, BCL7C, POLB, CCDC71, AGBL5, GON4L, TIMM13, SSBP4, CLSTN3, TPD52, MCAT, PLEKHJ1, ASH2L, TMEM106C, ITPKB, PHYH, ZNF207, PCGF5, RABGAP1L, NHLRC3, RPL28, SPOUT1, ECSIT, PCDH1, ATG5, ASNS, TMEM203, STEEP1, PUS1, TMEM69, DNAJC25, SLC27A1, ABHD17A, SFT2D2, GOLPH3L, DCAKD, ITPK1, UBTD2, GADD45B, ZNG1B, STRIP1, GJA1, GPN3, TRAFD1, PPP1CB, WBP1L, SLC3A2, TNIP2, GINM1, RTN3, BRCA2, NLRC5, NBN, ETV4, LARGE1, TMBIM4, SNX24, TCF20, DDX54, RNF216, ECPAS, TP53I3, AMIGO2, RWDD2A, ATP2C1, UTP15, RAPGEF5, LPIN3, OAZ1, CSF2RB, DMTF1, SERPINB6, MCEE, CIC, NENF, NDUFAF2, NEK9, RGS4, SPTAN1, FLAD1, CDC23, LAMTOR1, PPIA, STAT1, TNRC18, INTS12, IPO5, ST6GALNAC6, GOLGA7, TBL3, H3C11, PRMT2IP, FBXW2, USP7, KCTD21, DNAAF9, EFEMP2, TWF1, SLC75A1, BSCL2, ERCC1, LST1, SLC25A46, ACAA1, LRRC8A, GRAMD1A, FBXO9, SLC9A6, CZIB, ARHGAP12, SERPINH1, ADAM12, ELN, PARK7, GFM2, EPN1, PRKAR1A, TCF3, RAC3, CSNK1D, PHF20L1, TBC1D7, DR1, PQBP1, TMEM54, NADK, LRP2, INIP, CDK5, KLHDC2, TPPP3, GALNT16, LAD1, ABI2, MOB1B, SHISA5, HSD17B8, CCNA2, FBXO2, SOD2, COPA, CCDC117, WDR6, EOLA1, SIX2, ZNF101, APOL1, MTIF3, NT5C2, AP1S1, LRRC47, ERMAP, UNC45A, NOP14, ATL3, FBXO22, AK4, SRPK1, LPAR1, LIPA, NEURL1, HLA-DQA2, MARCHF2, KYAT3, MAGED2, MRPL36, MRPL20, ITGA2, GMPR2, AXIN2, MRPS11, R3HCC1, DYNC1LI1, HDDC3, SLC61A1, PAFAH1B3, INPP5K, PIP4P2, STX5, AKIP1, NME4, NAV1, KIF1B, C2, MRPL12, NIPSNAP2, TRAPPC5, SP100, ITPA, ICMT, IFT52, BMERB1, NSUN4, HEXA, GIGYF2, CMC4, DCAF11, DDX39B, RPL31, ALDH6A1, FLCN, TMEM161A, ANAPC11, FBXW5, ITSN2, ATP6AP1, TMEM9, PGS1, EMC10, CNBP, RFC1, TRIAP1, GSTK1, POLDIP3, USP37, NREP, SSH1, TMSB4X, ZCCHC3, EEF1A1, VPS52, NMT1, CELF1, IFRD2, ZSCAN30, FHL2, AIP, H2BC5, HNRNPF, PSMD9, MAP4K4, PFDN6, TRIM41, CLEC7A, GHITM, CD38, PDK1, STBD1, CDV3, STXBP2, JUN, ZNF346, HS1BP3, TENT5B, MOGS, NHEJ1, PPP5C, KIAA1191, HDAC3, BCL2L2, PHF13, TMEM25, OTUD7B, CLASP2, GOLGA2, TUBG1, ZNF791, KAT2A, RXYLT1, EXO5, SLC25A16, LZTR1, CCDC43, DBNL, ACOT1, ZNRF2, TMEM259, MET, PLEKHM2, NXPH3, LPCAT4, TDRD7, ZNF581, NBR1, DMXL1, NDUFB5, MPND, GNS, NUP50, RNF187, RNF145, DNM1L, ACOT2, POP5, NF2, ARFGAP2, MXD4, IVNS1ABP, MTFR1, CYP20A1, NDUFAF3, UBQLN1, ACTR5, DNM2, YJU2, B3GAT3, VAT1, ATPAF1, TMEM223, RPL7, TUBGCP3, MMP11, GLB1L, GPAT4, DCTN3, NDUFA13, PATJ, ARHGAP35, SEMA3C, SEC31A, SNRNP70, GOSR1, TLNRD1, MAPK3, HMOX2, RFXANK, RNF126, KLF10, PARP9, CHMP6, ECT2, RNF40, ACTR1A, PIGH, NAXE, CYSTM1, CASP2, PRMT5, S100A16, GPX1, UBE2E1, IFT46, KLHL23, SAT1, DPF2, CELSR2, ROGDI, OSBPL1A, UBN1, MPP1, UCHL5, NDUFAF8, EAPP, RPN2, ZNF93, HACD4, PPP1R3C, FER, KLRB1, SMARCA1, KIF18A, RAP1GDS1, LNPEP, PNKD, IK, PRSS8, ASB8, PHTF2, ZNF687, SPHK2, GPRC5A, STX8, HMGA1, NOTCH2, NDST2, PAICS, CYP7B1, IRAK1, SYNRG, C11orf58, ETNK1, NDUFA11, DDHD2, HDAC7, SMARCA2, MPV17, XPC, FIBP, RALBP1, ARPIN-AP3S2, ACTR1B, DAP3, TMEM43, PIGA, VSIG10, CD9, KBTBD4, CENPQ, COX20, MORF4L2, ATP9A, HPS6, IFT81, DUT, PHLDB3, MICOS13, CNEP1R1, MACO1, ZSWIM8, RPL7A, CIPC, PROSER1, ANXA11, CALCOCO1, MIA, PIK3R1, VPS13A, RABEPK, SLC7A6, MED4, NUDT2, MARCHF8, SMCHD1, NABP2, CCDC125, CCDC34, IFT43, MTURN, CPEB2, PPP1R2, SOWAHC, ARL5B, AP2A1, MED1, AKTIP, LTO1, MLLT1, DHPS, DNTTIP1, COPS7A, INPPL1, B4GALT7, HES1, PNMA1, DDB2, SAMM50, SLC44A1, RAB4B, SPARCL1, SPATS2L, ABHD10, DOHH, CD164, NAA38, PIGR, FAABTP, ENPP1, PYCR2, LRRC45, APAF1, BAG4, NUAK1, UAP1, CYRIA, HOMEZ, IRS2, MDM2, PPP1R1B, HDHD5, FBXO3, KIF22, GMCL1, FECH, BCR, EOLA2, VAMP4, CARF, CLU, PKIG, DEAF1, TRAF7, GSDMD, ZNF395, YTHDF2, FAM114A1, CCPG1, STAG2, DYM, NCBP2, DNAJB2, PDE5A, TCEA3, NECTIN1, ZBTB4, BIVM, PTGES, TBC1D5, PTGR1, PICK1, E4F1, COMMD5, NCSTN, CDC50B, UGP2, STK25, CSNK1G3, LARP7, SPTY2D1, KMT2C, LMO2, SF3B3, EDF1, PIM2, FYRD1, SCOC, PYCARD, NECTIN2, PPIP5K2, CCDC28A, LSR, SLC3A1, TSTD2, SERINC1, ZNF79, NR1H2, ZBTB45, TIMM10B, ZNHIT2, CREB3L2, MIER3, VHL, YTHDF3, NTMT1, RAF1, IGSF8, TADA3, NUFIP2, NUP85, DHRS4, ATG4D, OXLD1, SPCS1, METTL9, BCAP29, JUP, FRMD6, RPL36, BRD8, CDC42BPA, PLEKHB2, MRPS15, C1orf122, IRF2BP1, ABHD14B, IRX5, HP1BP3, IFRD1, ARMC7, NDUFAF1, KRT19, FBN2, CUTA, MFAP1, IRF9, RFC3, CDC27, PLAAT3, TJP2, ZBED1, PKP4, MAVS, PRCC, EIF4B, UROD, HDLBP, LAMB2, DUSP6, C9orf78, USP4, FBXO44, MTRFR, GNB5, RAB34, CEP20, FAM234A, BAZ1A, C1orf21, UTP11, MSRB2, GPN2, TMEM123, FGD3, KIF3B, ERCC6L, LENG1, RIF1, LIMS1, YIF1A, CXCL8, TBC1D2, TRIP12, LCK, EEIG2, SEMA4D, UBXN6, AP2B1, ZDHHC3, ATP5PF, MCM5, GPR107, ZNF593, PCYOX1L, BUB3, GRWD1, ZNF688, PAAF1, PKIB, PRSS23, GART, SUPT5H, RNF167, LIN52, SLC10A3, YIPF5, CGRRF1, TSG101, COL18A1, FKBP2, PSMD4, MYO1C, PNRC2, TXNDC16, CNTROB, EMP2, KCTD13, SIRT6, A2M, NKAPD1, CHPT1, DNAAF4, ERP29, OCEL1, LEPROT, ZNF664, PSME3, PNRC1, NEURL1B, RMND5B, CRYL1, DBNDD2, PEX16, GNA11, SKP2, MRPS34, F11R, MRPS16, METTL5, ETNK2, GAPDH, NIPAL3, TMEM42, IFI35, ZNF185, RCAN1, CUL4A, CTSL, IFIT3, STAT3, AGPAT5, GRK6, CAMKK2, MRPL33, RBBP6, ERCC4, ZFYVE19, FAM3A, MKI67, SMN2, AAMP, SCCPDH, ZNF354B, COPG2, CXXC1, HIPK1, MED11, DDR1, POT1, CCDC9, GJD3, TCEAL4, AGTRAP, BSDC1, PYGO2, CCDC86, CNOT1, HBP1, ASL, IFT38, SELENBP1, UQCC3, GTF3A, G2E3, TMEM115, ADCK2, ARHGEF40, C5orf15, CAPN15, PDS5B, INTS14, MB, EPHX4, MYCL, SVIP, DVL1, RAB3GAP2, KLF13, S100PBP, IRF4, JAK3, SNX18, PTPA, PAQR4, PIGX, RNF20, SH3GL1, MBOAT7, FLNB, PDGFRL, ACER2, POFUT3, SMOC2, RBCK1, RPS19BP1, CPEB4, LCP1, PDIK1L, BRD2, HIF1A, DTWD1, QSOX1, SLX1B, CMTR2, CAP1, GNB1, PINK1, TRUB2, NEURL4, MOB3C, AMZ2, HERPUD1, TPM4, ZCCHC17, CLDN7, INAFM1, DGCR2, THAP4, SERF2, KHDC4, H3C1, TTC8, KIAA0930, FAM53B, FNTB, DDR2, TSC2, METTL13, ITGB5, ALG14, BCS1L, BCAP31, IDS, BZW2, HDAC5, DEXI, MRPL24, RPF1, SUMF2

Column: srep00264-s3.xls-Supplementary_File_13-HGNC_symbol
Caption: Supplementary InformationSupplementary_Datafiles_excelsheets
Genes (73): PIGK, ACTN1, YTHDC2, SERF1B, POLI, SNRNP70, RETREG3, BCAT2, CBX7, SLC19A2, HLA-DRB1, MGAT5, DTX3, PRXL2A, VPS13C, NSD3, NAPA, RELL1, HAGH, MYO5B, GAS6, HERC1, TSPAN1, ANKRD28, CHRAC1, TCEA3, PUM2, RAB21, GLYR1, UGDH, PLAAT3, ZNF785, SIAH2, SDC4, GATAD1, NT5C, RPL35A, PGPEP1, PHF20, SDC2, CD74, TSPAN3, MLPH, NFE2L1, QNG1, FZD8, CBX4, BTN2A1, CAVIN1, CALD1, ANXA1, HEXIM1, CEP104, NRSN2, KLF15, TENT4A, ZSCAN18, ZNF337, VAMP2, FRS2, HIGD2A, MOCS2, RETREG2, CD2BP2, VKORC1, TMEM219, ZNF141, THAP5, RHEB, EMD, ISCU, MIGA1, GNPTG
